Paper: PMC12169005
Gene lists read by software from the paper's tables and supplementary files (Rummagene). Names were converted to human gene symbols, whatever the organism studied; row order is not kept.

Column: jir-18-7493.nxml-Table_2-Gene_Name
Genes (75): ADRB1, ADRB2, AKR1B1, AKT1, ALB, ALDH2, APP, BAX, BCL2, CASP3, CASP7, CASP8, CASP9, CCND1, CD40LG, COL3A1, CRP, CTNNB1, CXCL10, CXCL2, CYP3A4, EDN1, ESR1, F2, F3, F7, FABP5, G6PD, GJA1, GRIN2A, GSTM2, HIF1A, HK2, HMOX1, HSF1, ICAM1, IGFBP3, IL10, IL1A, IL6, IRF1, KCNK2, KDR, LPL, MAPK14, MMP2, MMP9, NFATC1, NFKBIA, NOS1, NOS2, NOS3, OLR1, PARP1, PDE3A, PIM1, PLA2G4A, PLAT, PLG, PPARA, PTEN, PYGM, RXRG, SELE, SELP, SERPINE1, SIRT1, SOD1, SPP1, TGFB1, THBD, TNF, TNFRSF1B, UCP2, VCAM1

Column: jir-18-7493.nxml-Table_3-Gene
Genes (10): AKT1, ALB, CRP, ICAM1, IL10, IL6, MMP9, NOS3, TNF, VCAM1
